Paper: PMC11942460
Source: Rummagene, which extracts columns of genes from supplementary tables. Genes are given as human symbols even where the study used another organism, and not in the table's order.

Column: genes-16-00270.nxml-Table_2-Gene
Genes (13): AKAP12 CDH13 CISH DAPK1 MGMT NELL1 SFRP1 SFRP2 SFRP4 SST TAC1 TIMP3 WIF1
